Paper: PMC11658815 (part 2 of 2)
Gene lists read by software from the paper's tables and supplementary files (Rummagene). Names were converted to human gene symbols, whatever the organism studied; row order is not kept.

Column: suppl_file_5_bbae665.xlsx-PERRY_DE-Upregulated
Genes (277): CNBD1 KLK2 DNAH3 WNT10B DIPK1C PTPRZ1 SCHIP1 TNR NRXN1 INSC CDH15 RHBDL2 ERRFI1 ARHGEF33 OR8A1 BAIAP2L2 ARX DIRAS2 ASCL1 TMPRSS9 PHEX CALCR TBX10 PRR36 UST COL13A1 TFF2 SLC30A2 ZIC5 PEX5L LRRC9 COL22A1 TAC4 CABP4 HAVCR1 EXOC3L2 TMEM132E MYO18B CARMIL3 FOXG1 ARHGAP44 CHST13 HOXB9 MLANA TRPA1 ENTPD3 ADAMTS20 CHMP4C C20orf144 DLX4 MYO16 B4GALNT3 PAK5 TMEM278 ZCCHC12 SHANK1 ADAMTS19 CABP1 TP53I11 BMP8B MS4A15 KCNG1 RCOR2 AMBN CACNA1E LYPD1 MMP20 LPAR3 PAMR1 ALPL HOXC12 C1QTNF1 WDR64 GALNT14 SLC17A9 TMEM151B CGREF1 WDR72 H2BC26 ADAM21 KCTD14 PLA2G4F MMP16 GNG4 CPE LGR6 IGSF11 JAKMIP2 KAZALD1 KLK14 SSX4B DBNDD2 EPHA2 GREB1L IBSP TRIM17 WNT1 MAL2 MYLK4 TMSB15A CKMT2 LTK ILDR2 COCH BDNF FEZF2 NKPD1 FRG2B OTP FEZF1 IFITM5 NDNF ZIC2 ABCA4 INTU BAMBI FADS1 BMP7 TRPM1 HEY1 BMP8A FAM133A HCN4 ACP4 MDFI APCDD1 GRAMD1B RND1 KCNA1 C1GALT1C1L PCDH7 BTN1A1 SSX1 NCAM1 RFLNA ESM1 SLC4A8 UPK1B CREB3L1 FRRS1L ESX1 FOXC2 ZNF705D ASPNAT ISM1 GSTA1 C14orf180 XKR4 LBHD2 H3C3 SPP1 KCND3 TRIM71 TMEM200C MS4A8 PHOX2A CDC20B GBA3 SSX4 CLIC6 DNAH10 IGSF3 CDH2 SGMS2 MYO1H ITLN2 ANGPT1 SV2C CKMT1B DCDC1 H2AC25 SYCP1 SLC16A8 BSX SATB2 MYRF WFDC2 WNT2B UBE2QL1 CCDC158 WFDC8 SEMA3B ACP5 TAC3 DLX2 GPR137C ADAMTS10 SAMD11 UGT3A1 CORT GSTA2 SLC44A5 KCNK16 LHX1 GNAI1 ADRA1D FADS2 PRL TBX2 DLX3 FAT3 DENND2C KRTAP13-1 GABRG2 BMP4 POU3F4 SMAD6 ARL4D DSPP PLEKHH1 HAPLN2 ACBD7 FOLH1 SLC36A2 FOLR1 MAMDC2 LOC105379199 PRDM12 SHISA2 MYEF2 PRDM13 ZNF664-RFLNA POU3F1 CLCNKB C4BPB HOXC11 SMPD3 UCHL1 GPRC5A EPCAM SP7 FAM163B SRCIN1 ERICH5 PAQR9 MAB21L2 SOST DHRS2 FRMD1 RTBDN SLC8A3 MCF2 ANXA13 SHOX2 SYT13 HOMER2 ID3 C17orf114 TG HSPA4L ANKRD30B ACY3 RDH10 TAF7L GRM4 RAD21L1 KCNAB3 COL24A1 PLCB4 ANO5 SYCP2 GLI2 CKMT1A DMP1 DAB1 FXYD6 NOTUM NPAS1 GYG2 CALHM3 PERM1 S1PR3 ROBO2 SLC13A5 LOC101929614 SP6 VWA3B

Column: suppl_file_5_bbae665.xlsx-PERRY_DE-Downregulated
Genes (1339): CD40LG ALOX15 IMPA2 PNPLA1 RGS2 THEMIS SERPINB10 ALOX5 CD79B PKP2 TTLL9 HBZ SFRP2 TNFRSF1B CCL23 MCTP2 CD180 HPGD LGALS12 NRGN EFEMP1 FCMR GNG8 FCRL3 LOC107987462 LOC112267968 PPBP RUNDC3A MEOX1 ZBTB18 MYOD1 SLC47A1 CYP4F3 LRRC25 BACH2 DMBT1 NCOR2 SERPINB4 CXCL14 PTGER2 DEFA1B BHLHE41 NFE2 PROK2 TRIM29 CECR2 TMEM71 HLA-E APOBEC3A INPP4B PSD4 NPBWR1 DMRTC1B SP140 DGAT2 CCR5 CAPN6 TMEM176B DRAXIN PSTPIP2 BCHE IL18RAP IL24 XCR1 TTC24 POU2F2 IRF1 TMEM156 VIL1 SH2D1A VSNL1 ADORA2A TMEM252 TMEM130 TOGARAM2 TMEM131L ENKUR MYH1 TMEM40 FCN2 PGM1 ADAMTSL4 LOC124905743 MS4A3 CORO2A KY HBA2 CXCL13 ACKR4 NETO1 CHADL TRARG1 PARP8 NDST3 IL18R1 MFSD2B LCK IGF1 MYOM3 SELP NTN4 SH3TC2 RNF144B UNC45B CRISPLD2 LRATD2 FUT7 CNTNAP3B STYK1 SLITRK6 CYP26A1 TARM1 SPOCK3 CCR3 ABLIM3 P2RY10 ERP27 CEBPE PPP2R2B MYL4 LOC107987425 NTNG1 HBA1 TRDN RGL4 LAMA2 GRIN2A ORM1 GPR18 CD247 RAB37 PEAR1 TWIST2 LILRA5 TRIM10 LRRC14B XKR7 CD22 CCR6 CHRNA1 RSPH14 IRF4 ITGAM SLIT1 SSTR3 ART4 TAGAP SPN PTGER4 BICDL1 CD27 HHATL CFAP54 CXCR1 CHI3L1 SSTR1 P2RX1 ARHGAP26 ADH1B PDZD4 GATA6 TARP RGS14 EPS8L2 GDF6 CEACAM4 KLHL14 CCND2 LIPN C4B SLAMF6 ANK1 SCML4 LYZ SRL KRT19 SMIM5 ASIP RASSF2 CD160 ATP8A1 HEMGN CD101 ARHGAP9 ALOX12 ADAMTS8 NECAB2 CHIT1 FRMPD3 ROS1 TAFA2 OLFM3 SORCS2 SLC2A3 BST1 ABO CLC PRSS16 LILRA1 RIMBP2 IFNG PSORS1C1 FCGR3B GDF10 SCRG1 LINGO3 SLC45A4 P2RY12 DMRTC1 GDF7 CD6 NCF1 SMYD1 GPR171 LGALS9C LOC102724971 ITGAL STAP1 RASAL3 GPR142 HOPX CLEC10A NXPE2 TNFRSF8 SOWAHD GFPT2 ANGPTL7 CD48 MRGPRF C5AR1 FAM81B LILRB3 SYT7 ENDOU FGF10 SELL SIRPB1 PRSS33 GPAT3 MMP3 TLL2 CNTNAP3 PTGFR KLF1 CABP5 SIRPD ZNF467 DEFA4 GAS6 GATA1 APOD SDK1 SLA2 C11orf21 CDK15 CBFA2T3 SLC14A1 VNN2 CCL21 PRSS57 CSRP3 TNS1 MYO7B CAMP HTR1B CCDC88B AZU1 IDS IL32 XPNPEP2 DTHD1 ACRBP PLA2G2D CD3E C1QTNF3 KIF21B ADCYAP1 CBX7 FNBP1 TMC8 SYTL1 HRH4 PRTN3 MSRB1 KLHL41 FMNL1 ZNF185 LAX1 GMPR SEPTIN1 FGF9 L1TD1 ST6GALNAC1 SLC4A1 PTGS1 TOX PRRG4 SORCS3 ACKR1 DLGAP1 SYTL3 DMKN CRISP3 SLC38A4 KCNA3 PI15 HCN1 ROPN1L GCSAM GIMAP2 TBX5 LIPG SELE ALAS2 MAL NLRC4 ODAM EVI2B LRRTM1 ST8SIA2 LOC102723407 CFP SMIM35 TENT5C KLHL32 SGPP2 GREM2 NAP1L2 CD300H ARHGAP25 TCAP CYTIP RPH3A GPA33 KNDC1 RBM38 SULT4A1 JSRP1 WNT7B TASL LRIG1 VAV1 SECTM1 SLAMF1 IRAG2 KLRG1 RESF1 FOXP1 CMTM5 TNNI1 PRKCB REPS2 ABCA9 NHSL2 GNLY LGALS2 CCDC69 SERPINA1 SRGN PTK2B CCR4 SNX20 OGFRL1 SLC43A2 PTAFR FASLG GPM6A LITAF FMO2 KLRD1 CATIP GABRA2 PEAK3 NIBAN3 REM2 ICAM3 IL33 KLHL4 LOC102723475 SHISAL2A CAP2 SLFN12L SLC22A4 P2RY2 CLEC4C SLC38A1 CACNG6 ABTB3 CP NLRC3 SEC14L5 TAL1 CCDC85A PIM2 SLC25A48 FGF14 SNED1 POU2F3 CAPN8 CTSW CLEC9A EIF4E3 SOX5 CST7 CCL13 CSF2RA CFD CD300E MMP7 ECRG4 FCRL6 GZMM DNTT TIGIT CSF3R NEFL LRG1 NTRK3 MFAP4 LMX1A CCL19 CPA3 PAK3 SIT1 HK3 MXD1 SEMA4A CRISPLD1 MYH6 PLEKHS1 NFASC SLC22A3 PTGIR GIMAP6 PIWIL2 VSIG1 CD8B2 PLD4 ZBP1 PTGDS SLC24A4 CLEC12A GCSAML DSC1 PHF24 CNTN1 UPK2 TESPA1 TNNT1 ADGRE1 GIMAP1 PODN PRAM1 LHX6 TMIGD2 MYH11 DEPP1 HPD MEGF6 AOX1 FAM180B CD37 TRIM55 XG SKAP1 SV2B MS4A2 ANGPTL5 MBP MYB MOXD1 STAC EPPK1 TNFSF10 PRELP TNFRSF17 CARD11 ARHGEF4 MYH7 VSIR TMA7B FCRL2 ARHGDIB BTLA MPO ALDH1A1 GBP6 PF4 PRG4 S1PR4 DOC2B FAXDC2 TREML1 ISG20 UTS2B CA9 HIGD1B PLCH2 AHSP ABCA6 ELN POU2AF1 ZG16B RGMA COL9A1 IFIT1B SORBS1 MEFV TXK GIMAP7 C22orf15 TRIM9 CHRND BANK1 HCAR2 GCNT4 PENK FGL2 ADIPOQ LCN2 VIPR1 LRRK2 IGLL1 MEGF9 CFAP161 FOLR3 SPINT2 SLFN14 CTSE LRRN4CL ADGRG3 TMEM184A EMB NOD2 ACSM1 LMTK1 CKM CDH10 COL8A1 RAB11FIP4 TRAT1 NAMPT S100A8 SLC19A3 CIDEC MYZAP ACSL6 EGR2 EHF ACTN3 HBG1 ACTA1 SLC2A14 LGALS9B TACSTD2 GPR15 HSF5 MYBPC1 DIRAS3 MTARC1 BLK DLK1 LMOD2 SELPLG CDH18 OSTN BMX PADI2 TCN1 TNFSF13B GMFG HCLS1 STX3 RAB3C CLEC1B MNDA JAML ADGRG5 BEND2 AQP3 RAB3D F13A1 ACAP1 UMODL1 SHD MYL2 FGGY SGSM1 SIGLEC5 TNS4 NPR3 STK10 EDN1 DOCK8 ETNK2 CADM3 HCK MZB1 DENND2D SCN3A RAB19 RHEX LY9 TNNC2 TUNAR FREM2 S100A9 P2RY13 RBM24 LCP2 CHRDL2 ARG1 PTCRA SMIM3 SLPI STEAP4 TNFRSF13B PPP1R16B AGTR1 DPEP2 LRRC2 P2RX5 MTUS2 SMIM24 ALDH3A1 KEL CLSTN2 LOC102725035 ZBED2 IGSF9B COL19A1 LIN7A MAST3 C1RL SLC25A37 ASPN ST8SIA5 AOAH JPH3 DTX1 MGAM MYOT CPB1 FLT3 RASGRP4 ISLR2 F2RL1 HP TPPP HBQ1 MSLN CORO1A SERPINB5 SSH2 CACNA1S RGS18 FAM180A CCN5 TMEM176A SCG2 HTR3A CLEC3A FGF13 CMTM2 GRB14 ICOS TMEM140 NEGR1 SMOC2 SPOCK2 ZFR2 CLEC17A DSEL LILRB2 CARD16 HIC1 WAS LILRA4 STAT4 IL1RAP LRRC32 GBP4 NLRP7 RASD2 B3GNT7 BHLHE22 CD3G RASSF5 RPS6KA1 TC2N FCN1 SNN GPR174 KCNK10 HDC CDC42SE2 NT5M ZNF831 LST1 PPP1R3A RASGRP1 PI16 GAS7 UPK3A PAX5 CHRDL1 S100Z PRKAG3 TRABD2B LYPD2 IDO1 KCNA5 CYP2J2 SYNDIG1 TNXB SLC22A2 CD69 CD1C TNFAIP6 BSPRY TLR8 GLIPR2 FAS MGP CD8A ARRB2 GALNT13 MX2 DPEP3 COL23A1 C1orf116 DOK3 SH3BGRL2 PLXNC1 FMOD SULF2 SPTSSB CH25H ATP1A2 RASSF6 ISLR C1S PAX1 NRAP SERPINI1 BCL2A1 MLXIPL CLEC2D MYBPH CDH3 FGR CELF2 PCSK2 ADA2 TPO PACSIN1 CXCR6 FST TRAPPC3L SLC2A4 SAMD3 GCA AHRR HCST TBX21 C1orf87 GYPC ACTG2 TLR10 TNNT3 CTSS MAP3K5 HSH2D PIK3R5 NCF2 DUSP13B KRT1 CCNA1 LURAP1L RUBCNL TMEM132C MYOZ1 NEFM TSHZ2 SEMA3C PCED1B GBP5 SYNPO CTSG PYHIN1 SERTAD4 MCEMP1 FCER1A ANKRD22 VWF SYT1 TTC22 AGBL1 AKAP19 GYPA ARRDC5 ITIH5 CD5L MANSC1 SLC12A3 TESC HRH2 CAT KCNQ5 RAP1GAP2 DACH1 P2RY8 SMTNL2 MYF6 AKR1C3 ZNF521 LYN DUSP13A EEF1A2 ELANE MYOC NEB CCR7 ACSL1 SAMSN1 ELOVL7 GYPB TRAF3IP3 RETN CRYM PDCD1 RAB44 LTB PAWR SVOPL CRYBG1 FAM43B IRAG1 TNFAIP8 SPARCL1 PCDH19 DSG3 CHRM2 GRAP2 SLC24A3 CRLF3 IRS2 ARAP2 LAIR2 C4orf50 MYO1G GP1BA TPSB2 CT55 CEACAM6 ANXA3 FHL5 OLIG1 CD79A KCNE1 MYO1F FBXO40 SIRPB2 RAET1E CEACAM3 CALB2 ELAVL2 CSGALNACT1 PAGE2B HPR ADRB2 GRID1 SIGLEC14 TGFBR3 DEF6 FBXL16 CADM2 SLN VSTM2L SLC26A7 FMO1 TMEM121B IL33R MPL SLC12A6 OSBPL1A MASP1 LCP1 VTN CDH1 PTGER3 KRT23 GZMB SCN4B GDF5 GP5 TNFSF14 TUBA4A CD300LG NRG1 ZAP70 TREML2 MMP28 CD53 FCRL1 CACNA1I KRT5 TRIM72 IL1R2 RNASE3 RASSF9 IL6R XK XCL2 SEMA5B NSG1 ITGB2 SIRPG CPZ PARVG ST6GAL1 TTC9 NCR3 SIDT1 FPR2 NFIX PGLYRP1 FFAR2 LRP1B BCL11B AQP9 GZMH ZNF385D TCL1A NELL2 RIPOR2 NANOS1 PGM5 BTNL8 CHODL TEX29 RGS5 SNCA KLHL33 MMRN1 DYTN RNASE2 AIRE SPON2 IL9R LDB3 KCNA6 KIR2DL3 ITGB4 LILRA2 ID4 PTPN6 LASP1NB CD300LB SORL1 VPREB3 TSTD1 MMP8 FGF2 JAKMIP1 TFF3 PLAC8 CCL5 GFAP B3GNT8 SPTB HMCN2 DEFA3 FRAT2 CREBRF CACNA1C KRT16 OSBP2 MS4A1 HSPB3 PLEKHA6 JCHAIN HLA-DOB VWCE KDF1 ELAPOR1 IFITM2 RARRES2 SIM1 CALB1 CEACAM8 AMPD1 CAVIN2 TUBB1 THBS4 SMPX INKA2 TLR4 CD300LF CDH7 SPDYC SLC28A3 OR2I1 HAL FBXO2 CASQ1 CHRNA2 CD1E IDO2 CLEC4E RSPO3 CASQ2 IKZF2 C6 ANKRD34B GLT1D1 CD7 COMP KRT14 NKG7 UNC13D GABRG3 ITGB7 MAN1A1 RHOH HLF TMEM154 CHI3L2 MPZL3 TSPAN32 AZGP1 ITGA2B ABCA8 DNASE1L3 TMEM86B PDE4B EPHA1 GEM CA1 DES IGL PDZK1IP1 TLR6 CD96 CFAP46 EOMES TMEFF2 IL2RG CNR2 CSTA MFAP5 CX3CR1 DHRS9 CLEC4D CCR2 PLCH1 MAP7 HOOK1 TLR1 OLFM4 NCF4 CBLN4 GPR25 SOD3 MYH2 RPE65 KCNJ15 CD5 SYNPO2 PADI4 ATP2A3 KLRB1 KCND2 HBD PIK3CG PILRA HSPA6 PPP1R17 PTGDR2 EPX CD2 ABTB2 LTF CDH19 IL17RA WNT2 GPR160 PACRG NFAM1 MATN4 DSC3 PDE1A ADCY2 FOXL2 ABTB1 COL25A1 APBB1IP STXBP2 CA4 LRIG3 GPR141 EPHA4 GPR20 DCX RBP7 CCL18 PPP1R14A DMTN SEPTIN3 MAP4K1 RNF125 CIMAP3 FYB1 MISP CD177 C19orf38 PRF1 ANKRD29 IL17B MB HJV UBASH3A CALN1 APOBEC3A_B GPR55 ADAM8 CYP4F22 SFRP1 CMYA5 CD38 CCL25 FPR1 LHX8 PCK1 FXYD7 PLEK HGD PF4V1 CSMD1 MTURN FRAT1 TBC1D10C CDH4 GALNT15 YPEL3 DKK2 C16orf54 R3HDM4 CCR8 DENND3 DAPP1 CNTNAP3C TMOD4 GP6 MMP25 SH2D3C RSPO2 LBP IKZF1 PLCXD3 FAIM2 ANOS1 FLOT2 PKP1 ADGRE3 VSTM1 IGSF6 TMOD1 PTPRC NIBAN1 TRIM15 SLCO4C1 COL6A5 AP5B1 DENND1C SH2D3A MKX BEST1 RCSD1 DOCK2 S100P STX11 GPBAR1 IGLL5 CD3D ZNF683 IGFN1 CDA SIGLEC6 MYBPC2 CR1 RAB27A AQP7 C12orf42 RSPH4A CSF2RB PIK3CD OXTR TTC16 PRKCQ IQGAP2 SUSD3 GALNT8 FANK1 FGF18 AVPR2 PLCG2 DEFA1 RTP5 ITGBL1 C10orf71 CD19 NMNAT3 LILRA6 RAB3IP PDE1C IL1RN GUCY2D FKBP8 HBM CD52 CCN3 VEPH1 PLCXD2 COL14A1 FAM240A STAT5B ANKRD33B PRKCZ APOBEC3H MPIG6B ADRA2A S100A12 MFNG CXCL12 FLCN CLNK NUAK2 FCRL5 TACR1 MPP7 ARHGEF37 OTOF CILP2 DGKK ARHGAP45 IKZF3 PLIN4 HBG2 HSD11B1 BIN2 RGS6 RORA UBXN10 GPD1 SLC11A1 IL19 ARHGAP30 XIRP2 KSR2 GIMAP4 ITGB6 CHL1 KLRF1 LOC124907928 SCIMP CXCR2 HBB EPB41 ORM2 TCP11L2 IL16 C1QTNF7 IL20RA SASH3 CD226 PPDPFL SCN2B RHOU SOX8 FABP4 INMT KRT222 EDAR ALOX5AP KCNE5 CXCR3 TNFRSF10C FCRLA GP9 CEND1 CILP GAPT P2RY14 AKNA GPR65 ANKRD55 IL34 NLRP12 TUBA4B PRG3 EPB42 DRC1 SNAI3 CCR9 MAP3K7CL LYL1 CD8B IRF8 GNAZ GK3 APOBEC2 RIPK4 CARMIL2 C7 GFI1B ADD2 RORC SFRP4 DBNDD1 FCHO1 GATA3 PDE3B COL2A1 TRANK1 ACP3 AKR1C2 ARMH1 NTNG2 ARHGAP15 PLIN5 PLA2G2A SPIB SH2D1B SLC1A7 NCR1 MYL1 ABI3BP FGD4

Column: suppl_file_5_bbae665.xlsx-SCOTT_DE-Upregulated
Genes (113): PHOSPHO1 CACNA1E CCDC3 BMP8B GALNT14 TAC3 ASCL1 CGREF1 EXOC3L2 SLC12A1 TP53I11 PROK2 ADRA1D LIX1 PCOLCE2 FRMD1 HSPA1B SP6 ITK TRIM17 ROBO2 EFHD1 OXCT2 DLX3 CPE KCNK17 CCDC158 BMP8A DMP1 C1QTNF1 IRX5 HEY1 SLC44A5 CDH15 FEZF2 HSD17B1 BMP2 BMP7 PANX3 CTCFL CHST13 H2AC25 PTPRZ1 UGT3A2 ANXA13 SHC4 CHRM3 SEMA3B ANGPT1 SOHLH2 TRPA1 GNG4 EPHA8 RCOR2 WDR72 GNGT2 CLEC11A FAM163B RFLNA DLX4 LYPD1 TMEM132E ACTL8 AMBN PHEX HSPA6 LOX HSPA1A ACP4 POU3F1 FOXC2 TAC4 PHOX2A PPFIA2 TAF7L NRXN1 IBSP TMEM151B CLDN10 KLK1 CASP5 ZNF664-RFLNA KAZALD1 ADAMTSL2 SMOX OPN3 WNT1 CORT LGR6 PRR15 KLK14 SATB2 TG BMP4 CA3 COL22A1 SMAD6 CCNE1 SHISA2 APCDD1 CDH2 C17orf114 CPVL GABRG1 FAT3 LOXL4 BAMBI CHMP4C MYLK4 TKTL1 DIPK1C SNORC GPR37

Column: suppl_file_5_bbae665.xlsx-SCOTT_DE-Downregulated
Genes (626): GFPT2 MOXD1 EDN1 SSC5D FBXL16 PTGFR TRIM55 MYH15 ADCY1 PRSS27 MRGPRF LRIG1 MDGA1 TMEFF2 FBN3 TRIM9 TMOD1 ADCY7 MYOT GPT PLCD3 VGLL3 ABI3BP AEBP1 VWC2 TMEM92 PDZRN4 CAPN8 DIRAS3 CHRDL1 SYT7 SPX HMCN2 TAGLN LOXL1 ANKRD29 TNNC2 LIPG CAV3 ADRB2 TGFBR3 PGC CIDEC DNAAF3 ASB16 CLTCL1 CACNA1S SUSD2 KLF5 NIPAL1 HGF MYOG NEU4 CBX7 SFN ERBB3 CDC50B PPFIA4 AOX1 SRL GPD1 RSPO2 APOBEC2 LGI2 HPGD GDF5 RGS7 PTHLH C10orf71 ANGPTL2 TRIM72 TNMD SLC22A3 PGPEP1L ZNF185 C10orf67 CALML6 MYBPC1 SLC47A1 ACTN3 LAMA3 RAB23 ZNF521 PGM5 C1QTNF7 COL6A1 SERTAD4 EMX2 MYBPHL TEKT1 CH25H ISLR2 C7orf57 MLXIPL ADIPOQ KRT8 EDN3 TRIM74 ACKR4 MYL1 XIRP1 SFTPB TBX15 C1QTNF4 CD177 MYBPH ANGPTL7 GBP6 IL33R ANKRD1 MYH11 CSF3 CHD9NB MYH7B TLL1 ADH1B FLRT3 SMTNL1 HOGA1 ABCA8 TOGARAM2 GRK5 CACNG6 RXFP1 PPARGC1A SLC26A4 CCKAR PIGR CACNA2D1 CGN SCN1B PAWR KIRREL3 CCDC69 ARHGEF28 STX1B ALPK2 TRABD2B IP6K3 PPDPFL PLIN1 COL6A5 OTOF FRMPD1 MARVELD2 MUC1 STMND1 LMOD1 AKR1B15 CTF1 CBLN4 ITGA7 ACTC1 CES3 SEMA3C CDH3 CYP27C1 FILIP1 AQP7 MFAP5 CAV2 SSTR5 COL25A1 ANGPTL1 CBFA2T3 CILP HPN AP1M2 ALDH3A1 SERTM1 SERPINB5 APOD ZBTB18 S100A14 ZNF365 PPL CHI3L2 HLF FGF7 SDK1 ITGB4 SACK1B ASPA PLA2G2A JPH1 MEGF6 VWA7 C1S MASP1 LAMA1 LAMC2 BMERB1 KRT4 DGKG CPA4 IGFBPL1 PKD1L2 RAB25 PAK3 DPF3 HIGD1B B3GNT5 CA9 HOOK1 DCST2 VCAM1 RORC NEK10 DMBT1 XIRP2 COL6A6 C1QTNF2 SPEG GPR63 EHF RASGRF1 ADAMTS15 STYXL2 ACTG2 MFAP4 PTPRT SERPINB4 TMPRSS2 SAA1 NTN4 NRAP TNS1 ST6GALNAC5 KRT19 CA8 CHRNG RAET1E AKR1C1 CNTNAP1 NAPSA XAF1 FBXO40 KCTD19 LMO1 MYOD1 BHLHE22 SPAG17 PI16 CAPN3 KRT5 HSPB8 CFAP58 CD274 ST6GAL2 RBM24 CYP4F12 PHLDB2 BPIFB1 COL14A1 CEACAM6 RAB9B MAFA TLE2 MYH7 AMY1B TCF21 BNC2 SLC1A7 RAB17 MB SULF2 CAVIN2 MISP AKR1C2 IL17RD AKR1C3 TNFSF10 POPDC3 EGFL6 SLC60A1 RDH5 CNTN1 JSRP1 MSTN EGFR CDH1 HMGCS2 FBLN7 ELAVL2 PRSS56 ABLIM3 THRSP PTN CES4A FABP4 HSPB3 HSPB6 PCLO TNNI1 HCN1 VWA3A MYO7B JPH2 SEMA5B CNTNAP3 CLDN1 RNF144B INMT SV2B CTNNA3 ESRP2 CAVIN4 DAZL MYH2 C3 PLN CCIN LDB3 LRRC66 WNT9A PTGER2 SCUBE1 FAM180B CDH18 SPRED3 CLDN18 LCNL1 CALB2 SFTPA1 SPON1 TENM2 PLCH1 DDIT4L NRG1 GBP1 ITGB6 ST6GALNAC1 NEB NFIX ADRB1 SYNPO CHRNA1 CCDC85A VEPH1 SFTPD TMEM184A PRDM16 S100A16 ELF3 SH2D5 LRRC74B KLHL41 GALNT16 SEC14L5 AXL MYH1 PRG4 NTRK1 SIM1 ACACB PGM1 SCNN1A CNN1 MYOC IGSF10 SLC52A1 MUSK TMEM74B CNTNAP3C PDZK1IP1 TJP2 KLB SLC34A2 TMOD4 MUC3A STAC2 TNXB ANKDD1B KLHL4 SORCS2 IRS4 ADAMTS16 SMOC1 TNNT2 GAS2L2 TJP3 PRX KRT15 RBFOX1 ZNF385D SFTPC ARSJ MN1 CAV1 PLIN4 LRP1B ITIH3 CNTNAP3B LURAP1L CFAP57 SPSB4 PRSS8 ATP2B2 DMD PLCXD2 FGF18 FYB2 KIAA0408 MARCO PRKAG3 ELFN2 ADPRHL1 SPON2 RGMA SLCO4C1 KHDRBS3 PRKN MTURN TACSTD2 PLEKHA6 ASB5 FAM180A GADD45A ITPR3 NIBAN1 NHSL2 FLNC GRB14 HMCN1 ESRP1 P2RX6 TNNT1 IL11RA MYH14 C1QTNF3 NTRK3 TACC2 CRHR2 PPP1R14A CREB5 KLHL40 ACTA2 PRKAA2 EPHA4 PLIN5 AGER CKM VIPR1 ROR1 COL28A1 DHRS2 MAP1LC3C TNNT3 PAQR5 SH2D3A PTGDS SPTBN4 EDIL3 AMPH ARHGEF37 ATP2A1 ABCA9 TRPV3 FAT2 TACR1 ROS1 SIX1 UNC45B PPP1R27 OTOGL SMYD1 FMO3 DES LMOD2 PLCD4 ACHE AKR1B10 PDE4B MORC4 PDLIM3 SBSPON ACKR1 GALNT15 BDKRB1 MTUS2 DSEL ASB2 MYOM3 CACNA1C TENT5C ESR2 KRT80 IGFN1 CA4 KRT14 MMRN1 SYNPO2L FMO2 G0S2 KCNJ12 COL3A1 VEGFD CRISPLD2 RP1L1 CYP4B1 FGF10 MEOX1 CADM3 CXCL17 UPK3B MTUS1 TMPRSS3 ELANE IRAG1 RASSF9 ADGRL3 SLC6A4 ITGA3 GLYATL2 SFTPA2 RASEF NEGR1 CD300LG PEBP4 MYRFL CP SLC24A4 SYNC CFAP46 FHL5 ELN PNPLA7 CHRND AGBL1 C16orf89 SYNPO2 ACTA1 TCAP SH3BGR PRODH SLC2A12 MAMSTR ACAN CARD10 OGN MYOZ1 BAIAP2L1 RIPK4 KLHL33 GPAT3 TMEM40 PHYHD1 KRT7 GPR20 PTGER3 SYNE2 FHL1 ADGRB2 ECRG4 LAMA2 ASPN CAP2 BPIFA1 XPNPEP2 ALDH1L1 LRRN4CL NEFL FRMPD3 CFB TNNI2 MAP3K7CL NR1D1 GPR17 C6orf132 HPD RRAD CASQ2 ATP1A2 PKNOX2 CECR2 RASSF6 SH3RF2 RBPMS GPR39 TTN RAPSN ADAMTS8 MYL2 CKMT2 SLC22A4 PRUNE2 PDE1C MYPN BLACAT1 MMP28 FREM2 CCL14 AZGP1 SORBS1 SLC5A9 NTNG2 CAPN6 OSTN HAS3 POSTN RXRG CHD5 CCDC9B UNC5A CMYA5 PLXNA4 EPS8L2 LRRC7 SLC5A1 SBK3 INKA2 STAC BMX TRIM29 CASQ1 CLDN4 DNAH11 SMOC2 IL33 COL8A2 AGTR1 MAP3K21 MYBPC2 ADAM33 TPO SH3TC2
